Paper: PMC11090417
Gene lists read by software from the paper's tables and supplementary files (Rummagene). Names were converted to human gene symbols, whatever the organism studied; row order is not kept.

Column: NRR-19-2365.nxml-Table_3-Gene
Genes (14): ANKRD30B, CLU, NAPRT, CLNK, ZIC1, INPP5D, PLCG2, NSD1, SPI1, ELOVL2, JRK, H1-1, DUSP22, BIN1

Column: NRR-19-2365.nxml-Table_4-Gene
Genes (8): CHRNB1, ABR, HOXA3, OXT, MCF2L, TMC8, RHBDF2, MICALL2

Column: NRR-19-2365.nxml-Table_5-Gene
Genes (31): UQCC6, HOXA5, HOXA3, HOXB1, DUSP22, CXXC1, TNFAIP2, ANK1, HOXB3, WNT7B, KDM2B, BIN1, PCNT, SPG7, JAKMIP1, SLC16A3, HOXA2, HLA-DPA1, MCF2L, NAPRT, AGAP2, JRK, KCNJ1, ANKRD30B, DDAH2, ATG16L2, HOXB6, RHBDF2, N4BP2L2, RGMA, SLC44A2

Column: NRR-19-2365.nxml-Table_6-Closest_gene
Genes (7): SFSWAP, TBCD, HOXA3, NFATC2, PTPRE, PDLIM2, AGPAT4

Column: NRR-19-2365.nxml-Table_7-Closest_gene
Genes (14): MICALL1, BRMS1, ARF1, RNF8, ANKRD30B, MUCL1, DUSP22, TXNDC15, NAPRT, KRTAP11-1, SHISAL2A, JRK, MFAP4, SMAD6
